Paper: PMC13655583
Source: Rummagene, which extracts columns of genes from supplementary tables. Genes are given as human symbols even where the study used another organism, and not in the table's order.

Column: v1.xml-Table_1-Gene_Target
Genes (13): SIRT6, NMNAT2, BDNF, PTGDS, LTBP2, OPTN, NOS3, SIRT1, SARM1, OPA1, TBK1, KLF2, LOXL1
